Paper: PMC12024872
Source: Rummagene, which extracts columns of genes from supplementary tables. Genes are given as human symbols even where the study used another organism, and not in the table's order.

Column: biomedicines-13-00810.nxml-Table_2-CRL_Scaffold
Genes (6): CUL1, CUL7, CUL5, CUL4A, CUL3, CUL4B

Column: biomedicines-13-00810.nxml-Table_2-Substrate_Receptor
Genes (11): FBXW8, CISH, FBXL20, CDH1, KLHL20, FBXW7, CRBN, KCTD13, KLHL17, KLHL15, CDC20

Column: biomedicines-13-00810.nxml-Table_2-Substrate
Genes (16): CDC25A, GRIN1, HCN2, KCNH1, GRIA1, ROCK2, DAB1, WDR5, ID2, DCX, PLS3, SKIL, SKP2, SMURF1, SOX2, RIMS1
